Gene lists read by software from the paper's tables and supplementary files (Rummagene). Names were converted to human gene symbols, whatever the organism studied; row order is not kept.

Genes (6): C5 C3 C6 C7 C2 C4A
Column: 12859_2020_Article_3646.nxml--Class
Caption: several existing methods for protein sequence representation such as auto AC, CT, and LD [**4**]  Classification of Amino Acids according to their Dipoles and Volumes of the Side ChainsC1C2C3C4C5C6C7

Paper: PMC7372763
